Gene lists read by software from the paper's tables and supplementary files (Rummagene). Names were converted to human gene symbols, whatever the organism studied; row order is not kept.

Genes (16): ABTB3, ADGRL3, BLTP1, CDCA7L, CMTM4, CYSLTR1, FMO2, GRAMD1C, HRH1, KCNH2, PITPNM2, RAB11FIP2, SCN2A, SRRM4, TRAPPC1, ZNF256
Column: fbioe-08-619252.nxml--Gene
Caption: Sequence logos corresponding to substrate selectivity (**Table 2**)  Akt1 phospho-form relative selectivity valuesZNF256CMTM4FMO2KIAA1109TRAPPC1BTBD11SCN2ALPHN3CDCA7LHRH1PITPNM2KCNH2SRRM4CYSLTR1RAB11FIP2GRAMD1C

Paper: PMC7886700
